Paper: PMC7084236
Gene lists read by software from the paper's tables and supplementary files (Rummagene). Names were converted to human gene symbols, whatever the organism studied; row order is not kept.

Column: ijms-21-01572.nxml--UP-REGULATED_GENES_in_High-Fertile_Boars_vs_Low-Fertile_Boars
Caption: When we performed a more stringent analysis of these DEGs (**Table 2**)  Differential gene expression using a microarrays platform (GeneChip® Porcine Gene 1.0 ST Array) of 77 transcripts (67 transcripts up-regulated and 10 transcripts down-regulated) in high-fertile relative with low-fertile males (Fold change >2 & <–2). Annotation of the full gene name for the transcript and up- (positive fold change) and down-regulation (negative fold change in high-fertile males in comparison to low-fertile males. The Porcine Genome Array provides comprehensive coverage of the Sus scrofa transcriptome. The array contains 23,937 probe sets that interrogate approximately 23,256 transcripts from 20,201 Sus scrofa genes. The sequence information for this array was selected from public data sources including UniGene GenBank® mRNAs, and GenBank porcine mitochondrial and rRNA sequencesLOC100739568AGPAT2FBXW5PPP1R16APIM1RAB7AC12H17orf97TMEM239; C17H20orf141SAE1TSSK6WNT3CARHSP1UBQLNLTSSK2MAP1LC3ARABAC1PHKG2MTHFSDCSNK1G2C9H11orf71AGBL5SGSM2TIMP2DUSP18SARNPTNP1FAM57AEHD1NSUN4C7H6orf125EIF4A3; LOC100739660NDUFA10KHDRBS3; LOC100625959CHCHD5OSBP2C1H9orf16; LCN2GRK4PSMF1; LOC100736938CATSPERGMFAP3LTSACCLOC100155534LOC102166949NEURL1FAM46CISG20L2MIEF1HTR4; LOC100737835VRK3CARM1LOC100152461; LOC100627430; NFYALOC100157936; LOC102162592LOC102162328SYCE2UBE2D2LOC100625908; LOC102162228ACTR3BCCNYCPEB3LOC100511504; LOC100515480LOC100737397; C1H9orf9LOC102158209REEP2TTC7AGNA12PIM3; BRD1DESI1
Genes (47): CCNY, REEP2, TIMP2, ISG20L2, MAP1LC3A, UBQLNL, CARM1, MIEF1, TENT5C, CPEB3, CSNK1G2, SGSM2, FBXW5, GRK4, PHKG2, DESI1, NSUN4, MTHFSD, GNA12, TLCD3A, AGBL5, VRK3, SYCE2, DUSP18, AGPAT2, MFAP3L, TTC7A, CHCHD5, ACTR3B, CARHSP1, OSBP2, SAE1, RABAC1, RAB7A, CATSPERG, TSSK2, NEURL1, PPP1R16A, UBE2D2, TSSK6, SARNP, EHD1, WNT3, NDUFA10, PIM1, TNP1, TSACC

Column: ijms-21-01572.nxml--Gene_Target
Genes (7): UBQLNL, ATG9A, CPEB3, BAG4, PDZD8, DESI1, TCF21
